Paper: PMC12061476
Source: Rummagene, which extracts columns of genes from supplementary tables. Genes are given as human symbols even where the study used another organism, and not in the table's order.

Column: elife-98386-supp4.xls-1-Supplementary_file_4_List_of_specific_BioID_hits_obtained_with_BirA_-YAP5SA_BirA_-TAZ4SA_BirA_-VGLL2-NCOA2_and_BirA_-TEAD1-NCOA2
Genes (88): ACLY, AMOT, AP1B1, AP2B1, ARID2, ATG2B, ATRX, BAG2, BAP1, CD2AP, CDK12, CDK13, CDK7, CLINT1, CLPP, COPA, CPSF4, CPVL, CSTF3, CUL4A, DHX36, DIDO1, EDC4, ELP4, EMSY, EP400, FASTKD4, FUBP1, GFPT1, IFIT5, KIF5B, LATS1, LATS2, MCM2, MCM3AP, MED17, MED18, MED27, MPDZ, NSF, NUP54, NUP58, OGT, PALS1, PATJ, PDCD4, PGAM1, PML, PPP4C, PPP4R2, PRMT1, RBBP6, RNF20, RSF1, SAP18, SEPTIN6, SEPTIN8, SF3B4, SNX1, SPART, SRPK1, STAT3, TAF4, TAF9, TBCD, TBK1, TEAD1, TEAD2, TEAD3, TEAD4, TIMM23, TJP2, TLE1, TLE3, TLE4, TLN1, TP53BP2, TRIM24, TSN, TWF2, TXNL1, UQCRC2, UTP18, WBP2, WDR5, WIPI2, XRN1, YAP1

Column: elife-98386-supp4.xls-1-Unnamed_1
Genes (291): AAAS, AASS, ABCB7, ABCF3, ACBD3, ACLY, ACSL3, ADD1, AGO1, AGO2, AGO3, AKAP1, ALG1, ALMS1, AMOT, ANAPC5, AP1B1, AP1M1, AP2A1, AP2B1, AP3M1, APC, ARID2, ARNT, ASCC3, ATG2B, ATP5MG, ATP5PO, ATXN2, BAG2, BCOR, BICD2, BRCC3, BRIP1, BUB3, CBL, CD2AP, CDC37, CDK12, CDK13, CDK5, CDS2, CEP55, CEP85, CHD5, CIP2A, CLINT1, CLPX, CNDP2, CNOT1, CNOT7, CNOT9, COPA, COPZ1, CPSF2, CPSF4, CPSF7, CPVL, CRK, CRTAP, CSDE1, CSTF1, CSTF2, CSTF3, CUL4A, CYLD, DCAF7, DCP1A, DCP1B, DDX6, DHX29, DHX36, DHX57, DIDO1, DLG1, DOCK7, DPF1, DSG2, DVL1, DVL2, DVL3, ECD, EDC3, EDC4, EEFSEC, EFL1, EIF2A, EIF3H, EIF3L, ELP1, ELP4, ELP5, ELP6, EMC1, EMSY, EPS15, ERBIN, ESYT1, ESYT2, ETFA, EXOC4, FAF2, FASTKD4, FBRS, FLII, FUBP3, GCC1, GFPT1, GLMN, GSE1, HACL2, HAUS3, HAUS5, HAUS6, HBS1L, HELZ, HGS, IDI1, IFIT5, IFT74, IFT81, IGBP1, INPPL1, IPO8, IPO9, IRAK1, ITSN1, KANK2, KDM6A, KEAP1, KIF5B, KIF7, KLC1, KLC2, KNL1, LARP1, LATS1, LATS2, LIMD1, LMO7, LRBA, LTN1, LZTS2, MCM2, MED11, MED17, MED20, MED23, MED27, MPDZ, MPHOSPH9, MRTFB, MRTO4, MT-CO2, MTMR6, MTMR9, N4BP1, NCOA1, NCOA2, NCOA5, NCOR1, NCOR2, NEDD1, NEK9, NIN, NME1, NPLOC4, NSDHL, NSF, NTPCR, NUFIP2, NUP54, NUP58, NUP62, NUP88, NUP98, OFD1, OGA, OGT, OPA1, PABPC1, PABPC4, PACS1, PALLD, PALS1, PATJ, PATL1, PCID2, PCNT, PDCD5, PKN2, PML, PNO1, POLR2A, POLR2B, PPIB, PPIL1, PPIL2, PPP1R13B, PPP6R3, PSMD7, PUM1, RAD54L2, RBBP6, RBM12, RBM20, RBM33, RBM6, RGPD8, RPAP3, SALL2, SATB2, SCAF8, SCRIB, SCYL2, SCYL3, SEC13, SEC63, SENP3, SEPTIN6, SEPTIN7, SEPTIN8, SF3B5, SFXN4, SHPK, SKIC3, SLK, SMG1, SND1, SNTB2, SNX1, SPAG5, SPAG9, SPART, SRPK1, STAT3, STAU1, STK24, STK38, STK39, STRAP, STRN, STRN3, SUGP1, SUPT5H, SYMPK, TAB1, TACC3, TBCD, TBCE, TBK1, TCF20, TEAD1, TEAD2, TEAD3, TEAD4, TELO2, TFRC, TIMM23, TJP2, TLE1, TLE3, TLE4, TLN1, TNIP1, TOMM40, TP53BP2, TRIM24, TRIP6, TSN, TTC28, TTF2, TTK, TWF2, UBAP2, UBE2O, UBR4, UFD1, UGDH, UPF1, UQCRC2, UTP18, UTP6, VBP1, WDR33, WWTR1, XIAP, XRN1, ZBED1, ZEB2, ZW10

Column: elife-98386-supp4.xls-1-Unnamed_2
Genes (448): AAAS, AASS, AATF, ABCB7, ABCD3, ABCE1, ABCF1, ABCF2, ACACA, ACACB, ACAT1, ACOT9, ACSF3, ACSL3, ADAR, ADNP, AGK, AIMP2, AKAP1, ANLN, ANXA1, AP3D1, AQR, ARF6, ARID2, ARL1, ATRX, AURKB, BAG3, BANF1, BAZ1A, BAZ1B, BBX, BCL7C, BCOR, BEND3, BID, BLM, BMI1, BMS1, BOP1, BPTF, BRAT1, BRD4, CALM3, CBX8, CCNT1, CD81, CDC27, CDC40, CDCA2, CDIPT, CDK12, CDK13, CDS2, CDV3, CEBPZ, CEPT1, CHD2, CHD3, CHD4, CHD5, CHD6, CHD7, CHD8, CHD9, CIP2A, CKAP5, CLPX, CMC1, CMC2, CNOT1, CNPY2, COASY, COQ8A, COX15, CPT1A, CREB1, CRK, CTBP2, CTR9, CUX1, CWC15, CYB5B, CYCS, DACH1, DCAF7, DCPH1, DCUN1D5, DDX10, DDX18, DDX20, DDX21, DDX23, DDX24, DDX27, DDX3Y, DDX41, DDX47, DDX50, DDX51, DDX52, DDX54, DHX15, DHX36, DHX8, DIDO1, DKC1, DPM1, DSG2, DVL2, EBNA1BP2, ECPAS, EFHD2, EHD3, EHD4, EHMT2, EMC1, EP300, EP400, EPPK1, ESYT2, EYA3, FAF2, FANCI, FBRS, FHL1, FKBP8, FLII, FLOT1, FLOT2, FMR1, FXR1, FXR2, GALK1, GBF1, GCDH, GCN1, GGCT, GLMN, GLYR1, GNA11, GNL3, GNS, GRWD1, GSE1, GTPBP4, H2AC25, H2AZ1, HACD3, HACL2, HCCS, HEBP2, HELLS, HIRA, HLTF, HMGB2, HMGB3, HMGN5, HNRNPC, HNRNPU, IMP3, INF2, IPO11, IPO8, IPO9, IRS4, ISOC2, ITGAM, JUN, KDM1A, KDM3A, KDM5C, KIF23, KIF5B, KIFBP, KIFC1, KMT2B, KMT2D, KRR1, LARP1, LARP7, LAS1L, LBR, LTV1, LYAR, LYN, MAIP1, MANF, MAP4, MATR3, MAVS, MAZ, MBD3, MCAT, MCCC1, MCCC2, MDC1, MDN1, MECP2, MED1, MED12, MED14, MED17, MED23, MMS19, MOV10, MPHOSPH10, MPP2, MPRIP, MT-CYB, MTA1, MTA3, MYH14, MYO1B, MYO1C, MYO1D, MYO6, NACC1, NAT10, NBN, NCLN, NCOA2, NCOA5, NCOA6, NCOR1, NDC1, NEFL, NEFM, NFIC, NFRKB, NFU1, NHP2, NIPBL, NKRF, NOC2L, NOC3L, NOC4L, NOL11, NOL6, NOL9, NOP14, NOP16, NOP56, NOP58, NOP9, NTPCR, NUBP2, NUCB2, NUDT16L1, NUMA1, NUP85, NUP93, NUP98, NVL, OGT, OPA1, ORC2, ORC3, ORC5, P4HA2, PABPC3, PAF1, PBRM1, PCBP3, PCCA, PCCB, PDCD11, PDS5A, PDS5B, PFDN5, PGAM2, PGAM4, PGAM5, PHF3, PIAS2, PIGT, PLEC, PLIN3, PLRG1, POGZ, POLR2A, POLR2B, POLR3A, PRKDC, PRPF3, PRPF31, PRR12, PSME1, PSME2, PTBP2, PTMA, PUM1, PUM3, PWP2, RAB13, RAB35, RAB3B, RAB3D, RAD50, RAD54L2, RAI1, RALY, RBBP6, RBM14, RBM15, RBM22, RBM28, RBM34, RBM39, RBM5, RBMX, RBP2, RCL1, RCN2, RFC1, RFC5, RFX1, RGS11, RHOG, RHOT2, RIC8A, RIF1, RING1, RNPS1, RPA1, RPF2, RREB1, RRP1, RRP12, RRP15, RRP1B, RRS1, RTCA, SAFB, SAFB2, SATB2, SCML2, SELENOI, SENP3, SF3B5, SGPL1, SGTA, SIN3A, SIN3B, SKP1, SLC25A10, SMC2, SMC4, SMNDC1, SMU1, SNRPD1, SON, SPAG9, SPEN, SRCAP, SRP68, SRP72, SRPK1, SRRM1, SRRM2, SRSF1, SRSF4, SRSF5, SRSF7, SRSF9, SSRP1, STAG1, STAG2, STAT1, STAT3, STAU1, STMN1, STRBP, STT3A, STT3B, SUGP1, SUGP2, SUZ12, SYMPK, TADA3, TAF1, TAF4, TAF6, TAF6L, TASOR, TBL3, TCAF1, TCF20, TEAD1, TEAD3, TEAD4, TECR, TIMM23, TLE2, TLE4, TOMM22, TOP1, TOP2A, TOP2B, TOX4, TP53, TPM1, TPM3, TPM4, TPX2, TRA2A, TRA2B, TRIM24, TRIP12, TRMT1L, TRRAP, TSFM, TSR1, TTF2, TYRP1, U2SURP, UBE2N, UBQLN2, UBR4, UBR5, UFL1, UHRF1, UQCRC2, USO1, USP9X, UTP15, UTP18, UTP20, UTP4, WAPL, WBP11, WDR3, WDR33, WDR36, WDR43, WDR75, WIZ, XPO5, XPOT, YLPM1, ZFHX4, ZFR, ZMYM1, ZMYM2, ZMYM4, ZW10, ZYX

Column: elife-98386-supp4.xls-1-Unnamed_3
Genes (501): AATF, ABCD3, ABCE1, ABCF1, ABCF2, ACACA, ACACB, ACOT9, ACSL3, ACTN4, ADAR, ADNP, AGK, AHCTF1, AIMP2, AKAP1, AKAP8, ALDOC, ANLN, ANXA1, AQR, ARID2, ARL1, ATF7, ATP5MK, ATP5PF, ATRX, AURKB, BAG3, BANF1, BAZ1A, BAZ1B, BAZ2A, BCAP31, BCAS2, BCL7A, BCL7C, BCOR, BEND3, BID, BLM, BLMH, BMI1, BMS1, BOP1, BPTF, BRAT1, BRD4, BRD7, CALD1, CALM3, CBX1, CBX8, CDC27, CDC40, CDCA2, CDK12, CDK13, CDV3, CEBPZ, CHD3, CHD4, CHD5, CHD6, CHD7, CHD8, CIZ1, CKAP5, CLCC1, CLINT1, CLPX, CMC1, CMC2, CNOT1, CNPY2, COASY, COPG2, COQ8A, COX15, CPSF4, CPT1A, CREB1, CRK, CTBP2, CTR9, CUX1, CWC15, CYB5B, CYCS, DACH1, DCAF7, DCPH1, DDX10, DDX18, DDX20, DDX21, DDX23, DDX24, DDX27, DDX3Y, DDX41, DDX47, DDX50, DDX51, DDX52, DDX54, DDX56, DEGS1, DHX15, DHX37, DHX38, DHX8, DIDO1, DKC1, DMAP1, DNM2, DOCK7, DPM1, DR1, DVL2, EBNA1BP2, ECPAS, EFHD1, EFHD2, EHD4, EHMT1, EHMT2, EMC1, EMG1, EMSY, EP300, EP400, EPPK1, ERH, ESF1, ESYT2, EYA3, FAF2, FANCI, FBRS, FKBP8, FLII, FLOT2, FMR1, FOXK1, FXR1, FXR2, GALK1, GBF1, GCDH, GCFC2, GCN1, GLYR1, GNA11, GNL3, GNPAT, GNS, GRWD1, GSE1, GTPBP4, H2AC25, H2AZ1, HACD3, HACL2, HEBP2, HELLS, HIP1, HIRA, HLTF, HMGB2, HMGB3, HNRNPC, HNRNPU, IKBIP, IPO9, IRS4, ISOC2, ITGAM, JUN, KDM1A, KDM3A, KDM5C, KDM6A, KIF22, KIF23, KIF2A, KIF2C, KIF4A, KIF5B, KIFBP, KIFC1, KMT2A, KMT2B, KMT2D, KNOP1, KRI1, KRR1, LARP4, LARP7, LAS1L, LBR, LEMD3, LIMA1, LRWD1, LSM3, LYN, MACF1, MANF, MAP4, MASTL, MATR3, MAU2, MAVS, MAZ, MBD3, MCAT, MCCC1, MCCC2, MCM3AP, MDC1, MDN1, MECP2, MED12, MED14, MED17, MED23, MED4, MFAP1, MICOS13, MMS19, MORC4, MOV10, MPRIP, MRTFB, MSH3, MT-CYB, MTA3, MTOR, MYH14, MYL6B, MYO1B, MYO1C, MYO1D, MYO1E, MYO6, NACC1, NAT10, NBN, NCLN, NCOA2, NCOA5, NCOA6, NCOR1, NDC1, NEFL, NEFM, NFIC, NFRKB, NFU1, NHP2, NIPBL, NKRF, NLE1, NOC2L, NOC3L, NOC4L, NOL11, NOM1, NOP14, NOP16, NOP56, NOP58, NSD1, NTPCR, NUBP2, NUCB2, NUDT16L1, NUMA1, NUP85, NUP93, NVL, NXF1, OGT, OPA1, ORC2, ORC3, ORC5, P4HA2, PABPC3, PAF1, PALS1, PBRM1, PBX1, PCBP3, PCCA, PCCB, PCID2, PCM1, PDCD11, PDCD5, PDS5A, PDS5B, PEX14, PGAM4, PGAM5, PHC2, PHF3, PIGT, PLEC, PLIN3, PLRG1, POGZ, POLR2A, POLR2B, POLR3A, POLR3B, PPIE, PPP1R12A, PRKDC, PRPF3, PRPF31, PRR12, PSME1, PSME2, PTBP2, PTMA, PUM1, PURA, PWP2, QSER1, RAB13, RAB35, RAB3B, RAD50, RAD54L2, RAI1, RALY, RAP2C, RBBP6, RBM14, RBM15, RBM22, RBM28, RBM34, RBM39, RBM5, RBMX, RBP2, RBPJ, RCC2, RCL1, RCN2, RDH14, RFC1, RFC3, RFC5, RFX1, RGS11, RHOG, RHOT2, RIF1, RING1, RLF, RNPS1, RPA1, RPF2, RREB1, RRP1, RRP12, RRP1B, RRS1, RTCA, SAFB, SAFB2, SALL1, SALL2, SATB2, SCML2, SCRIB, SCRN1, SENP3, SF3B3, SF3B5, SFXN4, SGTA, SIN3A, SIN3B, SLC25A10, SLU7, SMC2, SMC4, SMNDC1, SMU1, SNRPD1, SNRPD2, SON, SPAG7, SPAG9, SPEN, SRCAP, SRP68, SRP72, SRPK1, SRRM1, SRRM2, SRSF1, SRSF2, SRSF4, SRSF9, SSRP1, STAG1, STAG2, STAT1, STAT3, STAU1, STMN1, STRBP, STT3A, STT3B, SUGP1, SUGP2, SURF6, SUZ12, SYMPK, TAF6, TAF6L, TASOR, TBCD, TBL3, TCF20, TEAD1, TEAD3, TEAD4, TECR, TIMM23, TIMM50, TMOD3, TNPO3, TOP1, TOP2A, TOP2B, TOX4, TP53, TPM1, TPM2, TPM3, TPM4, TPX2, TRA2A, TRA2B, TRIM24, TRIP12, TRMT1L, TRRAP, TSFM, TSR1, TTK, TWF1, TYRP1, U2SURP, UBE2N, UBQLN2, UBR4, UBR5, UCK2, UFL1, UQCRC2, URB2, USO1, USP9X, USP9Y, UTP15, UTP18, UTP20, UTP3, UTP4, VPS72, WAPL, WBP11, WDR3, WDR33, WDR36, WDR43, WDR44, WDR75, WIZ, WWTR1, XIAP, XPO5, XPOT, YLPM1, ZC3H4, ZC3HC1, ZFHX4, ZFR, ZMYM1, ZMYM2, ZMYM3, ZMYM4, ZW10, ZZZ3
